Paper: PMC6235399
Source: Rummagene, which extracts columns of genes from supplementary tables. Genes are given as human symbols even where the study used another organism, and not in the table's order.

Column: pgen.1007746.s005.txt--mutation
Caption: level eQTL results can be found in two text files as in S1 and **S2**  The complete list of gene level eQTL results.(TXT)  Click here for additional data file
Genes (217): UBR4 MACF1 CHD7 OR10K2 SI ZNF804A SMARCA4 FRAS1 EP300 LAMA2 STAG2 SCN4A KALRN HERC2 CACNA1E SPTA1 TCHH PCNT CASP8 ZNF678 CUX2 FBXW7 LRP5 PTPRD STAB1 MYH8 MUC4 PIK3CA NOS1 PCDHA1 ZNF236 FBN1 ATRX POLE GOLGB1 CELSR3 NRXN2 PLEC OBSCN ADGRV1 ERBB3 ATP7B MUC16 TUBGCP6 FSTL5 MAP3K5 BSN SCN1A ATP2B2 USH2A POLQ SLIT3 DICER1 KDM6A KCNH7 NRXN3 FGFR3 ZNF462 CHD5 MTOR AHNAK2 RYR2 RNF213 ABCC3 TGIF1 ZNF536 DLG2 ITPR3 LRRC4C KMT2D BRAF LMO7 SYNE1 PTPRT ARFGEF2 PCLO CDKN2A COL7A1 NTRK3 ACACA FN1 LAMA1 ZNF521 USP34 CIC DYNC1H1 PAPPA2 MYH11 ATP10A SPEN TET3 SETD2 MYCBP2 MDN1 ADCY8 CSMD3 SCN5A RB1 TENM1 KEAP1 NUP98 ASH1L PRKDC ZNF99 EGFR EVC2 COL5A1 CNOT1 UNC79 VPS13A CDH23 ERBIN XIRP2 VCAN TDRD6 SDK1 MYOM2 A2ML1 PLCE1 RYR3 NFASC RGS12 VPS13B LRP1B RP1L1 EP400 FAT4 PCDHA7 TP53 CTNND2 ANK2 TNS3 KAT6A MUC5B PKHD1 PIK3CG SMAD2 TRRAP RAI1 SETBP1 GRM3 BIRC6 ZFHX4 HIVEP2 MYH10 NSD1 RYR1 ACACB ZFHX3 ARID1A CTNNB1 HSPG2 FRMPD2 PKD1 CACNA1B IDO1 SRCAP TRPC5 NEB PTEN PDZD2 FCGBP CDH10 CHD6 ANK3 PCDH10 SPTBN4 COL24A1 TTN AXDND1 SYNE2 LAMB2 KMT2C MYO15A NRXN1 MAP2K1 DSCAML1 KMT2A LRP1 MMRN1 LAMA4 FLNC WDFY3 NF1 SLITRK5 PBRM1 TLN2 SORCS1 TRIO PCDH17 DNAH10 LRP2 NLGN1 NFATC2 CASR TCF7 COL6A3 ANK1 ALMS1 COL14A1 AXIN1 CREBBP CHD4 MYO16 SLX4 CACNA1D ANO3 DNAH3 DSP NFE2L2 DNAH17 SH3RF2 SATB2 PCDHB7 FAT1 SUPT6H GTF3C1

Column: pgen.1007746.s005.txt--gene_symbol
Caption: level eQTL results can be found in two text files as in S1 and **S2**  The complete list of gene level eQTL results.(TXT)  Click here for additional data file
Genes (2260): ACBD5 AEN STMN1 C9orf40 ICAM1 AUNIP CPA3 MSRB3 LCA5 FLNC COL8A2 IL7R ZNF845 CTDSP1 FAM20C TNFAIP6 SYCE2 CYP27A1 ERN2 ADAM12 DELE1 NIM1K SFTPB TMEM158 POGLUT3 ZNF608 STAG3 NELFA FCGR3A SMARCA1 MAP6D1 CCL11 EPB41 PIP4K2A VSIG2 PNCK SH3BP1 PDGFRL CENPP SLA TRAIP TBC1D8 TPT1 CARF HNRNPA3 LDB1 RASSF10 FGF7 RIC3 ZPLD1 ZNF304 NF1 P2RY6 GDAP1 DPM1 HAUS5 SOX2 BRME1 DEPDC1B SLC34A2 SHOX2 ASTE1 LUC7L AKR1C2 TNFRSF9 CES1 WDHD1 SPC24 ZNF469 AMOTL1 DACT1 WDFY4 PTK6 PDIA2 CLCA4 NPHP1 DGKA CDKN1A NUF2 LRP8 FPGT-TNNI3K CES3 TTPA E2F2 SLC30A4 VPS72 C2orf66 CCN4 TMEM150B NAV2 AP1G2 NDUFS2 CKAP2L RNF183 SLAMF8 PAPSS2 KCNH8 FAM124A TSPAN14 FANCD2 SGO1 RPL22L1 KLHL3 KIF23 E2F1 CD81 TNNC2 NUPR2 AKR1C3 ERCC6L RAI1 NME6 MAPRE3 PCLO PKMYT1 SEMA6D CHEK1 NID2 KIFC1 COL5A2 NAPSA PRKD3 MRAP2 BATF3 CCNDBP1 PODXL2 HOXA9 CORO1C PLEKHO1 S1PR3 FBXO45 ZNF724 C16orf89 FBXW5 HARS1 TRPS1 SVIL SYNPO2L HOXB6 RADIL DDX5 RNFT2 CYP4F11 CCBE1 F2RL2 VEPH1 MS4A4A STXBP1 ARHGAP11A RASGEF1B NFIB CXCL9 VDAC3 TMEM52B RASSF4 FECH FOXJ1 TBL1XR1 GNGT1 FNDC1 EXOSC9 HCK MAGED2 EXOC1 USP1 SPATS2 ACTL6A ZBTB17 GOT2 SLC29A4 DDB2 MAGI2 HOXC6 ACOT4 TMEM17 MIPOL1 IDH1 UBE2D3 VSTM2L RPH3AL COA6 TAS1R3 ZNF891 SLC22A5 ADGRL2 SLC7A11 MYLK NR0B1 SEC22A SLC26A11 CPT1A DEGS1 SLC12A2 MLKL METAP1 HIGD1A SMAD3 CX3CL1 AURKB HYLS1 ANKRD50 ING2 CYB5R2 DALRD3 ZNF692 SMDT1 RMDN2 CD84 FCGR2A ODAD4 NTM NECAB2 APBA1 DSCC1 RAPGEF1 CKB PIGB ACIN1 CDC6 WNT3 FOXRED2 GTF2IRD2B CCNE2 GNAO1 SPON2 AASDH ANKRA2 SLBP ZNF695 TMEM200B PLK1 ZNF93 SPINDOC TULP3 LGI2 IL32 CCL13 PRRX1 ECE2 SLC16A5 MR1 ACSBG1 GANC BLCAP SFXN1 ANO10 EXO1 GREM1 RBM11 CASP3 MEAF6 MOXD1 PDCD6IP MUC3A PANX2 GLYCTK SLC25A36 MRO PRIMA1 TMEM63A SPAG5 SMARCD1 DOCK11 CSF2RA BEX2 HS3ST3B1 ZNF606 LRRC27 RNF145 G2E3 CPXM1 RAB32 TYR CCDC149 KCNMB3 HOXC9 MIIP TPGS2 PSMB10 STARD9 PLEKHH2 DIABLO GDF7 AKR1C1 NDEL1 TBX6 ANPEP METTL6 UBE2C ICOS PDZD7 TLR6 SKA1 EXOSC10 PRKAA2 ACP5 HACD3 RHOB GUCY1A1 CCDC8 SLC13A4 SH2B3 HPSE PLXNB2 SZRD1 ADGRB2 MMP9 IGF2BP2 RFC5 BRIP1 RAB42 TATDN2 LRIG2 UBE2J2 MLF1 MDC1 GABBR1 PCLAF CENPQ FBN1 IFNLR1 SLC16A9 VANGL2 RUMY1 TROAP THBD PRR11 STK32A HOXB4 MARK1 PLA2G12A CAMK1 SANBR FUT4 NTN1 INTS13 RGN RNLS NSD2 CDC7 GINS3 ADRA2B SEC13 TFDP2 DYNC2H1 GRSF1 SAMHD1 CHKA ZWILCH RRM2 ZEB2 GFPT2 MMD POLE2 MAP3K1 RUBCNL REEP2 TGIF2 KIF4A MCM7 KRT13 SLC7A4 COLEC11 IL27RA MMP24 TOLLIP LAMA1 MRC1 CTSK GAS2L3 DZIP1L CHST6 SPATA18 IFFO2 GBP5 FBXO32 TDP2 MCHR1 ZNF140 ADGRG2 LGALS3BP UBAC1 FIBCD1 SIGLEC10 CIART COL12A1 TMEM237 SMCO4 C1RL NOL12 GPRC5C GLE1 MAF CHST13 FBXO38 ZNF544 HMOX1 SNX1 CDK7 SYNC PNMA8B ZBED5 NRAS SWSAP1 NHLH2 CBR4 SERP2 ST6GALNAC6 SH2D5 FPR3 PTGFRN COL15A1 DPT FABP6 IFRD2 AKNAD1 EMX1 NCAPG2 ZFP3 FN3K WDR35 DHRS2 MTCL2 CDK5RAP2 ABCG4 NUDT1 ZYG11A CEP78 ZNF385A HDAC5 ROR2 HABP4 CBX2 GTF2A2 DNAJC9 KYNU CCNB2 CD19 CROCC CDV3 ESPNL MMEL1 RAB3C IGFL2 PICK1 SLC12A7 MTBP TRA2A ZC3H12D LPCAT4 EME1 HSPA12B IFITM10 PIP4P2 CD14 C1orf159 CYP20A1 SDK2 LRRC34 FOXO1 GBP4 MFAP2 CENPF DPYSL2 LSM14A ERC1 GPR68 CHAF1B KLHL5 IL6 EXOSC2 TCEA3 CCNT2 ASAP1 DARS2 SSC5D TNFRSF8 EPCAM MAPK8IP1 PARPBP SPAG17 MCF2L SYT13 DOK7 TSKS MFAP5 PLPP4 SEPTIN6 USP2 FGFR3 CKS1B SLC45A4 ARRB1 UBE2T LILRA5 CACNA1D KLHL18 CARMIL2 PRICKLE4 TMC7 CDT1 DLC1 TRIM59 TUBA1C CENPA COX18 CCL2 FNBP1 PLB1 STING1 PABIR1 TPST1 SPOCD1 ZMYM1 USP48 NACA SLTM RACGAP1 KPNA2 PLA2R1 LDLRAD3 CIMAP3 TSPYL1 SLC28A3 NXF1 OSR2 HNF1B RAD18 PPA2 TWIST1 TGFBR2 CDKN2B BBC3 EIF2D MBD1 COL5A1 KRTAP5-10 CFL2 DYNC1I1 PRPF4 GPM6B TRIM54 NGB FANCC ODAD3 BTF3 SLC5A5 CDC123 RAC3 IARS1 DCLRE1B NUDT6 SPMIP4 SNAPC5 FLVCR2 CDH11 LRRC25 EML2 FERMT3 CORO6 RAB6B PRIM2 SEC31A SLC6A12 HTATIP2 ERICH5 CHST10 ADPRH HS3ST3A1 ZNF683 LYST BMAL2 LARP1B SUCLG2 RPL3 TRNP1 RHOG PREX2 DTL CRACR2B PRXL2B PDLIM3 RTL8C C1orf56 YBX2 GSDMC BICC1 LMCD1 DNMT3A TUBGCP6 SRSF6 CCR10 C8orf34 ZC2HC1C ZNF846 HOXB8 PRKCI ECHDC2 CENPL NCAM2 FBXO17 BACH2 ABAT IRX1 POU4F1 CDKN3 CTF1 EHD1 UGDH CDC45 DHFR RAB3B KIF26A MFSD8 SIRPB2 ARL6IP6 PCDHGC3 PHF19 CBX1 SDS PLAAT1 IFNG SLC51A PLXNB3 KLF5 RTN3 GSDME SPDL1 ARHGEF10 ENPEP MLYCD TFAP2A ZNF121 KIF20A ICAM5 CLGN TTLL3 LONP2 MYNN CYP1B1 IL10RA TMEM88 PDIA5 PITX2 MSLN WDR53 NR3C1 PTGFR MEIOC ANKRD29 RFX7 ATP13A5 PADI2 ACOT2 ALPK2 SPIN3 MFAP1 CALU ENPP5 LSR FAAH2 FOXO6 C1S GAPVD1 WDR5B ADGRV1 CBX6 ARHGEF10L SORCS2 MCM8 TCP11L1 TMEM132B BGN CCL21 COL5A3 AEBP1 GET3 SNX30 SYT17 PLCH2 LRP12 GIPR ARL4C DRP2 RPS6KA6 ERO1A WDR76 SMAP1 CHRDL2 PIF1 ISOC1 ROS1 FOXD1 RAB44 HELLS RNASEH1 VRK1 ENAH GPT ADK CXCL10 ACAA2 INHA CCDC51 KHDRBS1 NDFIP1 RANBP1 NKD2 ETHE1 SCO1 CYP4F3 FMNL3 RCC2 FAM20A ADAMTS12 ADGRF1 PLIN3 NDC80 FGFR1 PSMD6 LRRC15 MTARC2 ODF2 ARRDC4 DAB2 PIMREG CTSV CCDC154 CACNA2D1 F2RL1 ZDHHC14 NRP2 MT1A NTPCR KIF11 CNN3 PNMA1 ISY1 GYG2 PPIE C1R DNAH14 CLCN2 SCML2 RPL39L RAB11A RAD23B PIK3R5 ISLR SREBF1 CLMP CEP131 RCOR3 NUP43 ARL10 GAR1 CNOT10 AKR1B10 ZBED2 FKBP10 TMBIM4 CAV1 EGR1 FOXK2 DDX3Y ADGRL3 AUTS2 TOMM40L CASP1 MCM5 UBXN6 ZNF772 ZNF738 TTC28 SHPK DIXDC1 C5AR2 MROH8 TUSC1 GDPD2 IRF8 KLHL4 STOM SENP2 ZNF713 MICAL2 BUB1 BIRC5 INTS10 KIF15 MYD88 ABCB6 MELK PRC1 ADTRP SLC41A2 SPATA20 RRAGC MTERF1 GNG2 FGFBP2 CADM4 ZNF595 RUMY2 APOL6 PITPNM2 GHITM LRIF1 COXFA4L2 BORA KSR1 NFIL3 PEA15 FCHO1 FBXO43 EDNRA TMEM170B RFLNA ZMAT3 CERKL CDCA2 HGD ECT2 IL21R FNIP2 LVRN BIRC7 ZBTB6 POSTN RGL2 YWHAZ TWIST2 C4orf33 IL1R1 MPV17L GEM CLK4 ELAPOR2 F11R HCAR1 SNX21 NTNG2 MTX2 SLC7A2 PPFIA4 TCEA2 PXDN LRRN1 SUZ12 MAPKAPK3 SGMS2 ABL1 GPAT3 F5 SPHK1 TMEM151A POMT1 TTC7B CD300E GPR15LG CASP4 SUV39H2 GPHN SMIM1 CNDP2 GRB10 HOXA1 IGSF10 CENPE ZNF100 GNPDA1 GZMA PDZRN3 TMOD1 TFF1 IFT70A BOC ANKRD40CL GPC6 HLTF FIRRM ELAVL2 MCCC2 MRPS31 PIR DOCK2 IER3IP1 C1QTNF1 HPRT1 TTF2 NFIX SH2B1 PDE4B CLDN23 KIAA1586 FSTL1 MAPKAP1 DRG2 FDXR MPP1 PAH DEPDC1 MROH2A PRR16 LRP3 TMBIM6 SLC1A3 KLHL6 TSKU PRPF38A SBK3 DDAH2 KRT19 TNC TRABD2A EGR2 JAGN1 ZC2HC1A PRSS12 CIBAR1 IRF1 ADAP2 ABO NUP188 IARS2 SLC22A3 DDX27 BLM GMEB1 ROBO2 SLC25A43 NIPSNAP2 HOXB2 MTF2 PTN ATP6V1B1 ADSS1 SYS1 CHI3L1 SMPDL3B NEGR1 FXYD4 TOX SYNDIG1 ORC1 S1PR1 NCOA4 PI15 TNNI1 CD248 COL1A2 CEL SOD3 SCARF2 CYP26B1 DNAJC8 SLC16A11 NKG7 POFUT3 NOX5 LILRB5 ROBO4 PPEF1 SLC16A10 CTH ZNF287 GLUD2 MTSS1 LAMTOR3 CKM HOXD4 TRIB2 WNK2 DENND5A SRP72 SLC35A2 CCDC80 CYP2W1 SFRP2 NNMT TMEM178A MAGED1 HEXIM1 IVD BRIX1 CHST7 OCIAD1 ABCC2 CIMIP2C DECR1 DHRS3 CABYR F2R PLEKHM2 C1QA BBS10 CSF2RB GTPBP4 PRDX2 HMGA2 FANCB EXOC7 RASSF1 EIF2B5 PRTFDC1 CHTF18 DENND1A RHEBL1 SFPQ AXIN2 TDRP SPATA25 CFAP221 TIGD7 FSD1L AP3M2 ZFP36L1 GBP1 MEGF6 HSPA9 ACY1 THEMIS2 PDP1 LIN9 SLC44A4 COL3A1 GTSE1 CCNB1 RAB5IF DUSP14 PRUNE2 P2RY14 TRAK1 HSD17B6 MAOB ESPL1 SKP2 ELMOD2 NBEA ZHX2 RFC4 ANKHD1-EIF4EBP3 CCNF CCR1 UAP1 DSE CD209 KIF18B DUSP16 IMPDH2 NDC1 COL24A1 BASP1 KLHL24 CLDN19 EFCAB13 SLC1A4 MYO1E IQGAP2 KIF3C TSNARE1 CCN1 PIWIL2 YEATS2 PTPRJ P3H1 HOGA1 ANKLE1 MKX ZDHHC18 TTLL7 CASP8 NUDT12 GRIP1 LDAH CFI SLC2A12 TRMO VMO1 TOB2 COPRS MIOX TADA2B RCOR2 FAAP24 EGFLAM OSGIN1 CLK1 HMGN2 LZTS1 KCNQ1 HPN PTCHD4 CYB561D2 SLC7A6 BEND6 GNA12 PLS3 SLF1 TRIML2 SMIM10L2A HTRA3 PLEKHB1 RGS2 PAQR5 KIAA1755 SLC18B1 EDA2R LTN1 NEIL1 GNG4 SETX MCM2 STX5 ATP1B2 AGO3 HNRNPK ZCCHC17 STN1 ATAD5 ANXA6 SLFN11 MSR1 SLC5A12 SOCS6 PRXL2A AXL KRT9 SYNE3 CEP126 ZNF367 IL34 LAT2 HSD17B2 NFATC1 BDH2 NMB MSH2 H2AZ1 ZNF512 REEP1 DFFA RPA2 EFCAB10 SYNGR3 NALF1 CDC20 ANK2 SLC31A2 DOCK5 RAD1 SHTN1 ABHD4 TFB1M TGIF1 CCDC18 PLPP3 STX1A ANO7 RUBCN ARHGEF25 SLC1A5 ADAMTS4 TRIOBP CRISPLD2 CALD1 COL10A1 EFEMP1 PCYT1B MAML3 SYTL1 HHAT NT5DC3 AGO4 EID3 C3AR1 RBBP4 GPR143 CAPN13 IFT122 SLC24A1 POPDC1 EMC1 PNMA8A FBXO10 TMEM176B PDGFRB AMH RPL14 SHISA5 SPEN ENHO TTC8 UNC5A ZBED1 MTMR10 GLIPR2 RCN3 HNRNPAB CCR8 PIWIL4 TNPO1 TMEM39A ZFC3H1 TM9SF3 NXPH4 MRPS27 CIT NHLRC1 RICTOR MDM2 HARS2 RSRC1 TMEM139 GLI2 DISP1 MESP1 OLFML2B CGREF1 RBP1 KIF17 ALAD DNM1 PIK3AP1 RAPGEFL1 SKA3 CREB3L1 CASD1 PLEKHG4 SLC35G2 EVA1C USP40 IFT140 TMCC3 PGGT1B EXOC3L2 TUBB APEH TK1 PDK1 GNPTG SPTAN1 FAP CNTNAP1 ATP5F1A CLOCK ENTPD3 RASSF9 CBR1 STAG2 APCDD1L SCFD1 ZMYM2 ZNF462 HJURP ARSI VWA8 SHISAL2A SCO2 AKR1C4 FBXO5 PXMP4 MT2A KHDRBS3 PKN3 GZMB SCEL KIF19 CXCL5 MECOM ADPRM IGF2BP3 SERPINB9 ANXA10 DDX17 RBM44 DTWD2 PON3 MARCO KDELR3 HOXB3 CPQ KCTD9 TCN1 SF3B4 FOXM1 SELENBP1 GCLC PPP1R8 TMEM132E VEGFA SGSM1 DST ZBTB32 TEDC2 FSCN1 TMEM185B TYW2 BTNL9 SACK1D BIN1 RBL1 ARAP3 GRHPR GSTA4 KLHL30 ABHD8 PRSS3 RECK PSMC3IP SNTA1 RBMS3 TNFRSF1B UBXN7 CCT5 UGT1A6 RCAN3 SLC45A3 NKAIN1 RDM1 MS4A7 RMND5B CDX2 RBPMS ACLY CDK1 RCC1 COPS4 GZMH CALHM5 FUZ TRIM21 WARS1 OSCAR SCN2A LAIR1 SIGLEC1 CYFIP2 TRIM36 NAPEPLD MMS22L UNC5C TCF19 SIGLEC7 BNC2 RFK SASS6 ST3GAL2 MPDU1 RHBDL1 ZSCAN20 LITAF SLC12A8 EVI2A GCA ARV1 FAM171B MEST CD38 HOXB5 SEMA4B TLCD1 SUSD3 MTFR2 UBXN11 KCNG3 MLH1 FYN GATA6 CIZ1 LAPTM4B CD1C PAICS GINS4 SCARB1 GINS2 SGIP1 PMP22 BCAT1 ZNF827 CLUH CXCL11 MN1 LILRB4 SSH3 LOXL3 TXNRD1 ORC6 RCSD1 PTGIR SOCS2 TMEM200A MRTO4 C5orf22 MORC2 FOXH1 GPX2 TRIB3 RHBDL3 DCLRE1C NINL DACT2 KANK4 GLIS1 ZNF33B FLRT3 PDE9A DYNC2I2 PGAP1 CDC25A TRIM72 ADAMTS2 PRICKLE1 RARS1 TCF7L1 FAM3B TPD52L1 ZMYND8 C1orf53 GPR176 CLU APOE ADAD2 DOK2 CLSPN TMEM176A HROB CSAG3 NANOS1 TIPIN HGF RAP1GAP MAST1 CFAP68 PTP4A2 HPS3 RPS27L SULF1 PGD SLITRK6 EZH2 TTK FAS DENND2B CCDC110 LFNG FBXL17 KDM1A MAMLD1 TIGIT CTPS1 CNNM1 TOX3 TRPV2 TEAD1 PYGO1 OLFML2A IKBKB ACOT7 PGRMC2 PPP1R37 PPP2R2C GORASP1 SLC60A1 ZFPM1 TGFBI CERCAM CHST1 TBCK SYDE1 HFM1 ABCG2 PFN4 SNX8 ATP5MC1 HK3 PRDM5 ZBTB7A THRB PTTG1 SCARA3 NUP155 PTGDR CDK2 PPM1D ACTRT3 SNAP25 CFAP20DC SNX14 SH3KBP1 BTBD16 CENPI OSBPL10 LGALS4 PLCB1 OBSL1 CYRIA IFNAR2 CCL8 TUBG2 KIRREL1 FSIP2 PDCD1LG2 BCL2L10 SNRNP40 GAPT SLCO5A1 LAG3 PIGP AVPI1 PRXL2C CENPW HAT1 OPA1 AKAP12 GSN SLC44A5 RAB5A HAVCR2 ZNF10 ACADVL NADSYN1 MS4A6A FAM131C GSTP1 PIK3CB USP14 MBD6 CEP55 DESI2 GRPEL2 GGT7 HINT2 ARHGEF4 RIMKLA CXXC5 CYGB RPL29 P2RY11 PIAS2 GLT8D2 STEAP4 EFNA3 KLC3 TMSB4X EMP3 GPR19 EMCN NCF2 STIL TSPAN4 BID RAB3IL1 MYADM SFRP4 OR4N2 SMIM15 COL11A2 WFDC2 TP53 PPP1R14C ZCCHC3 RBM17 L3MBTL1 BRSK2 CDKN2A TBX18 BAX MAP1LC3A PIGZ PLK4 SRGAP2 ZNF639 CPLX2 PSME2 UGT1A1 RGL1 CCDC91 SNX9 SLC25A25 GMPS CEP57L1 EPHB6 SNAI1 BCAN PRR19 CDX1 CEP41 ARHGAP45 WDR62 MPEG1 RETSAT TRIM16 TMEM169 NME5 C1GALT1C1L TRIP13 CEP295NL CPOX MED10 TUBG1 ANKRD27 LRRC43 CD207 RSPO3 KPNA4 EWSR1 GALNT17 MGST2 CSDC2 ZWINT FXYD6 CTSL C6orf120 BRCA2 CDHR1 NCAPG KIAA0319 HDAC10 DIAPH3 TMEM182 NEB RBM45 LY6D MAGEA3 COL13A1 PILRA POLA2 KIFAP3 ABLIM2 ARL3 PBK GMNN CTSF FBXL13 TKT LMF1 PPIP5K1 MSH6 VAV3 RGS4 ZNF90 COL6A3 IFITM2 NECAB1 SLC7A7 ZNF566 RGS9BP MAFG GAB2 SPRYD3 RDH5 STRBP PNISR POLQ LNPEP CYP3A5 FAM219B RTL8A RAB8A BAG2 TMEM204 SYNGR1 NIPAL4 BARD1 TRIM2 GLOD5 CTHRC1 SERPINB6 UBAP2 MTFMT RBPMS2 ITGAX SPDEF PLEKHA4 PHYHD1 MCM6 SLC36A4 PTPRD EPDR1 UGT2B28 POLE3 ZNF438 TOMM70 IL17RE CXCL16 ARHGAP11B BAG4 RGS9 HOXD1 RIMS3 TENM3 ZNF616 TPBGL FGFBP3 PTGER3 KNTC1 THADA C18orf54 ROGDI CDCA4 BCAS4 BTK HILPDA TNFSF9 SREK1 TLR8 IL33 TFG NEK2 C5AR1 FCER1A TUBB2B CD80 ZMYND10 TRNAU1AP SRXN1 CLCN3 GNB1 CTNNAL1 DLST SYNE4 PCSK4 FTCDNL1 RFC2 RHOA MSANTD4 ATP10A RSRP1 CTAG2 DEPDC7 AMIGO1 KCNK5 PLPP1 AMOT HTR1D SHF COX7C TTLL12 SMIM10L2B BBS2 NTRK1 MDM4 POU6F1 TIPE3 APOOL DDN STARD3NL CCNA2 ARRB2 KALRN DTYMK WNT7B ZNF396 INO80D MIS18A SERPINI1 MBOAT7 COL6A1 SLC31A1 PLCD3 MOCS1 TNFRSF19 MACIR SULT1A1 CSTF2 MFF HLA-DOB CASP2 CEP135 LRRFIP2 ETFRF1 MSANTD3 METTL14 TIFA HMMR NALF2 DVL3 MRAS NDUFAF1 LILRA6 LTA4H FN1 TRAF2 SP110 IRF4 CDK18 MAGEA6 CAVIN1 DONSON ZSWIM3 SRP14 ZNF773 CENPH P3H3 ASB14 AKR1E2 IL2RA LPIN3 SOX15 SLC46A1 RSPH3 RXRG HSD17B4 IDO1 CRPPA AQP9 EMILIN1 HOXC8 SHROOM4 ME1 PTPRS JCAD MRPS23 PSRC1 DNAJC5B SRSF8 AIG1 AKR7A3 PLEKHH3 OTUD7A HNMT KDM7A PRELID3A ALDH1L2 HMGB2 DSC2 PSEN2 MME P2RX7 TICRR CTLA4 SGTB SV2B MCTP2 CHST15 PYROXD2 DPM2 TOPBP1 CDCA3 HADH TNFRSF10B EN1 GNB4 ADORA1 CR1 SMC2 UNC119B EPN2 SLIT2 COXFA4L3 DPP4 ASF1B ZNF597 CLK3 EPHX1 SLC16A1 ZNF296 TNFRSF11B ITGAE DOP1A ILRUN ATOH8 LILRB3 MYO15A SMARCD3 MED22 PIGU CAMK2A SCRN1 C5orf63 C5orf34 TBC1D31 TMPRSS4 TEX30 KCNK15 IMPA2 IFRD1 HKDC1 ZNF264 CBR3 SYT7 INIP HOXA10 EPM2AIP1 SRMS ENTPD4 STX2 INTS12 TMEM129 GAS1 KRTCAP3 DYNC1LI1 FPR1 CGNL1 PYCR1 PIK3R6 MTHFD2 RUNX1T1 FEN1 COL6A2 SLCO2B1 DHRS12 DBF4B POPDC3 CFAP300 OLR1 DBF4 TOR1A RAMP1 UCHL1 MORN3 CD33 ZNF561 HS3ST2 SURF4 VWA2 PLA2G7 DCAF5 CD300LF FCHSD1 ELP3 FCER1G SALL1 ZNF493 AIFM2 ANKRD33B CAND2 TMEM184C CACNA1I TPX2 KCNK13 MAST4 SMIM31 MAP10 CCDC122 ALDH3A1 FAM184B GLIS3 CDC25B GYS1 FOXP1 CCL18 XRCC2 KIF18A PFN2 GPSM2 CST5 PPP1R3G EIF3M ACOT13 COX5A FAH PLA2G10 GDF15 MEX3B PCDHB6 FPR2 CHURC1 MUC2 HOXC11 ARMCX4 HADHB NEIL3 MAD2L1 ERVMER34-1 CD180 RNASE6 RMI2 IL10 RAC2 MOK C1orf115 PDIK1L GNL2 DNAJC22 GLOD4 TFEC CRTAC1 MYBPHL RIPPLY3 TRIM22 TTF1 FKBP5 PHLDA3 KCNMA1 ZNF530 EIF5AL1 RABEP1 NEURL2 TCF24 PDE3B COPG1 ALYREF MCUB MEX3A OIP5 FGF13 CYB5D2 DNALI1 ENTPD8 AS3MT LOX DGKQ UBE2E2 MASTL SLC48A1 DOCK4 SLC3A2 SELENOI NUP214 COLGALT1 FMNL1 CLDN11 INHBA EIF4E MSL2 IFT172 TEX264 VANGL1 STK33 ARHGAP29 DDIAS TIMP2 SMS IGFBPL1 FAM180A ADAM19 ISLR2 CPEB1 CDCA8 FAM133A PCSK5 HENMT1 TRIM41 FAIM2 SPIN2A OGT CACNA2D3 STK36 KIF2C C1QTNF2 KRTAP5-9 ETFDH CHST11 ANLN TEX10 KCNS1 GJC1 F10 LPA FAM174B PLA2G4C CYBB LILRB2 FAM241B ITGAM LEPROTL1 ZNF883 GINS1 PTH2R PCGF3 TNFSF8 CD226 NKAIN2 TNFSF4 RERE LYZ MYO1G PPT1 CIP2A LMNB1 LZTS2 ITGB2 GGH TPM1 C5orf46 LAP3 C1orf174 SPINK5 B3GALNT1 ZNF257 SEMA3F C10orf143 SMAD6 CLIC4 C1QBP STOX2 SPC25 ANKRD36 GXYLT2 TUBB6 IGDCC4 TALDO1 RUMY4 GRK7 DLGAP5 CCDC71 ARHGAP40 CBFA2T3 PDE2A EPB41L3 ZNF549 CYBRD1 ATP8B2 CDCA7L UBE2E1 CXCL2 NELFB KBTBD7 CDK16 KLF7 PLEKHG2 FGF12 NFAM1 CALHM6 FNDC4 AKR1B15 LRRC59 PYCR2 ATP8B4 EFCAB6 CRYM SLFN12 ST3GAL6 FOLR1 FASLG ZNF430 GSR LRRC75B RAD51AP1 FANCI RAD51 RNF43 NYAP1 VASN CACNG4 CPVL LIPG MCM10 SYT1 TOGARAM1 NQO1 PTGS1 TACC3 SPATA31H1 TUBB2A CD163 NT5C3A H4C16 P2RX5 SMCO2 ACAA1 GAS7 SHKBP1 STX1B CBFB PPP1R1B SRL CENPM CDCA5 PROSER2 SHC3 CLCNKB FAM13B ATG7 CDC42 MSRB1 DGKH MESP2 CCNJL GSPT2 APOL1 HDAC9 PROC CD46 AKT3 SCIMP KRABD2 NUSAP1 MATCAP1 DSN1 CDC25C ETNK2 MAD2L2 CYP2C9 CCDC187 TXN NUP107 IL36R CMKLR2 AQP7 CCL5 DEK NCAPH C3orf80 PTGR1 SCN4A COL1A1 RMI1 SGO2 PRDX6 DLGAP1 XIRP1 ATAD2 SMURF2 PRDX1 BUB1B G6PD QSOX2 TMEM201 CISH TOP2A MMAA CABLES2 PPAT DIRAS1 ZNF529 GNAZ FILIP1L B3GALT4 LARP6 FIBIN PRR5L CREM RNF144A TRERF1 RAD54L GCLM WASF3 P4HA3 AQP3 SHROOM3 CEP68 THBS2 LTBP1 PSIP1 MEGF9 JAKMIP3 ZBTB10 MND1 CCDC125 VIM SGCD ID1 NPTXR ZNF451 MYBL2 DENND5B TLCD5 TTC14 WDFY3 ADAM10 S100PBP HIBCH NICN1 NEURL3 HASPIN ANKRD6 PCDHAC2

Column: pgen.1007746.s004.txt--mutation_symbol
Caption: and gene level eQTL results can be found in two text files as in **S1**  The complete list of mutation level eQTL results.(TXT)  Click here for additional data file
Genes (43): OR5B17 GTF2IRD2 HCRTR2 OR2L5 IDH1 CIC KRAS NFE2L2 APC MR1 OR2A25 TBC1D5 ALG10 PER3 RHOB OPRPN THSD7B PIK3CA BRAF CDKN2A ZNF534 TRIM49C FGFR3 NPAP1 NEXMIF EGFR SWI5 OR4M2 ANKRD30A SF3B1 TP53 SMAD4 CTNNB1 CYP2C19 OR2W1 TMEM200A GIMAP7 ARL16 TOP2B CHST15 OR6C1 HYDIN PCLO

Column: pgen.1007746.s004.txt--gene_symbol
Caption: and gene level eQTL results can be found in two text files as in **S1**  The complete list of mutation level eQTL results.(TXT)  Click here for additional data file
Genes (757): PCYT1A MYO18A DYNC2I2 FNBP1 KIAA1755 DRP2 ATXN2 CHST6 DCTD AKAP12 PCDHGC3 NT5C2 IFITM10 PPP1R14C ARHGAP29 SHH NTRK3 TMEM169 TUBA1C VTN ZNF844 SHPK FAM221A DYNLT3 SMAP1 VNN1 TSPAN13 PNMA8A FNDC4 ALYREF BMP2 LRRC31 ZNF69 SERPINA4 TTF1 GC BAG2 KLHDC8A C5 LYSMD4 S100A13 TUBG2 TBC1D1 NSUN7 TTPA BIRC2 ALB RAB34 SLC4A3 TXNRD3 TUBB2A ZNF607 SSH3 PSMB7 RIT1 ALDH3A1 AGK PRELID3A SH3KBP1 PRSS27 PSIP1 DES HGD ANKRD50 KCNV1 RSPH3 GGH FGFR3 C9orf40 KHNYN ACAA2 NMRAL1 SETX C6orf89 JAKMIP3 VAV3 SGK2 FAR2 NDUFA9 PRG4 TRNP1 PRXL2C TSPAN7 NR3C2 FGFR4 RAB3D VASN SATB2 SOX1 HSD17B2 H4C16 PTPRO FGG MRPL11 MB21D2 IGSF3 NME1 HPN STK36 RTL8B EPHX1 CTDSP1 LAPTM4B IGHMBP2 AQP3 RARRES2 POFUT3 CYREN NRG3 CDK5RAP2 ACRV1 RASSF5 FERRY3 IMPA2 MMD TMEM185A EMC10 SLC22A5 PMP22 GJB1 CORO1C APOOL MAP1LC3A SHFL ABCC1 SLC12A8 AMOTL1 PLG KLHL3 TICAM1 ITIH2 NSUN5 CLIC1 G6PD BCAT1 IFT172 ACSL6 FBH1 MAL2 SNX9 SNX1 SLC31A2 PYCR1 NUDT16 NGEF ACTR3C ZBTB7A SLC30A2 PCDHA7 PGCKA1 MROH2A MYADM TMLHE ARL9 SCG2 AMBP SLC22A11 WFDC2 ZFP82 JHY SPDYE12 DENND1A UTP18 MRPS35 SMAD3 MCM7 TPK1 ARRB2 MDM4 AMIGO1 ZNF555 USP5 F2 TM4SF4 PUM3 FBXO17 ZNF214 CBS CARD19 ZNF433 MT1M ING4 MCMDC2 GRPEL2 ZNF681 CNN3 EMILIN2 CDX1 CES1 F7 EMID1 APOBEC3C PDLIM4 PLXNA3 C4BPA C1orf210 DKC1 LDOC1 RUBCNL SYK PNPLA4 MYD88 DPYSL2 RNF144A THEM4 GNPTG CEP78 DGKA FAM167A TRIM15 KCNIP1 ANXA10 SERPINA1 SSC4D ZNF613 ALDH7A1 MARCHF8 MIPOL1 RBBP5 FUCA2 TMBIM1 NAT2 NHLRC1 HFE ESRP2 SLC25A24 TRABD2A TALDO1 COXFA4L2 SALL1 EFEMP2 GUSB ARL4A LCT HSD17B7 ZNF341 LIPG ZNF439 C9orf78 UPK3A CHIC2 OXGR1 SNRPN NFIB SRP68 KBTBD4 PDPN TAGLN2 ANXA2 STEAP2 POLR1D SNRPD3 SPP1 SH2D4A SDF4 METTL1 VSX1 EVA1C RAPGEF1 C1QTNF3 ARSD PINLYP PRDX5 EID3 PRKCZ MLXIPL MRPS9 MCM8 FGFBP2 TSPAN4 EPC1 NUP188 TIMP1 ADAM32 CYP27A1 BLCAP PAH ATAD1 RMI1 SLC43A3 FAF1 LGALS8 MAPKAP1 TMEM238L REM1 FKBP9 KIAA0319L AXIN2 TSPAN31 ZNF543 STC2 PLEKHH3 HOOK1 ANAPC11 GAPVD1 SNRPD2 PRICKLE4 NDUFB11 GPR15LG UBAC1 STX1A CDX2 CLINT1 POU4F1 MAOB TBXT CCDC170 TBC1D8 SHROOM1 TH F11 NUP214 CBLN3 FGB CHDH MPV17L SRXN1 BLOC1S1 ACIN1 KDELR3 CDK2 DNAJC22 RBM44 SLC2A10 MMACHC CTNNAL1 CEBPZOS CCT2 INSYN2B GSTP1 TPH1 ZC4H2 SHMT1 TAB2 MFF CCL18 MFAP3L SIGLEC14 KCTD15 CERS4 PIWIL4 ATP5MC3 NDUFA11 NOL8 UGDH CAMK1 VAV1 GOLT1A CFB MCHR1 JAKMIP2 ZNF43 COBL HMOX2 COCH GPR3 GDE1 PRAME APOC3 CCT6A LACTB2 TEX10 EPHB2 GRAMD1B RANBP1 GSPT2 SWAP70 ANGPTL3 ACTA1 TTC14 OPHN1 KHDRBS3 CPQ USP48 MYH11 PRELID3B C8G CDK4 EMX1 BAAT CDKN2B LRRC28 DEDD2 TOR3A ALX1 ZNF878 MCM2 LCP1 RPS6KA6 ACSS3 SLC30A4 ZWILCH TOM1L1 MTERF1 TMEM186 EGR1 BICC1 SMLR1 CCDC13 ZNF563 SDR42E1 PHETA2 ERVH48-1 MME ZNF85 RANBP17 ASGR1 ZNF22 TRIM59 CIZ1 MSN CREB3L3 MFSD8 PCDH9 RARRES1 MARCHF9 PRPF4 KIF17 SLC27A3 SPTAN1 NAP1L5 TMEM119 BEX3 IL17D MORF4L2 NUBPL TIPE3 MDK EXOSC10 KDF1 HABP4 DNAH14 ARAP2 S1PR3 H1-4 ZFAT MAP3K15 RNLS STK24 ZNF254 LGALS1 AQP5 CXADR IGF2 HOXB7 MC1R SNF8 APCS ATOH8 ADH7 AIG1 CLDN18 ESRP1 MTPAP CYP1B1 AIFM3 FOXD3 STARD3 GCLM GRK5 WAC LITAF EOLA1 EPCIP CAAP1 SLC2A2 XKR8 DYNC1LI2 ALKBH3 F3 ARAP3 ABHD8 GLCCI1 LRRC19 CRB2 PAAF1 CLCN3 GRIA1 CARMIL1 NTN4 UBA52 ZNF813 CLK1 ZNF287 TMEM123 TRIP4 ABCA4 DRG2 M6PR POLE3 CPB2 ZNF248 MSANTD3 MTARC1 SPDEF NDFIP1 CPEB2 SLC25A43 P4HA1 APOA5 ZNF347 PRICKLE3 POU5F1B APOB LSR MTAP PABPC5 GABRB2 CYB5D1 CUL7 TYW2 FAM149A TMEM81 SNX7 FOXA2 DHRS3 HNF1B ATP10B EVA1B HNF4A SMIM43 EPDR1 CP SERPINF2 SUSD3 HEBP1 RPL38 CCBE1 EPM2AIP1 GSR HSPB8 APOH SIMC1 ARL16 GIPR VRK1 ZNF770 HENMT1 HTATIP2 FCHSD2 PRDM15 DNM1 TMCO4 DCAF16 SYTL1 SEMA4B C1orf115 PRKACA CNOT10 TFR2 TIMM8B SMIM10 TP53 GFPT2 SIX5 SYNPO2L TCP11L2 RBM11 TLR2 SCG5 PLEKHA4 CABYR DEPDC7 NAV2 B4GALNT3 DCAF5 VNN2 HNRNPA1 RBP1 TRAK1 SURF4 POGLUT3 PGD AUNIP GIMAP2 RAD18 PROC MCRIP1 CYP4F3 SPOCD1 ZNF23 KCNN2 AZGP1 MAT1A ALG1 KCNJ16 AKR1C1 RTN1 MR1 TFCP2 HUNK C3 AADAC DZIP1L TXNRD1 ZNF493 MRPS7 PTPRD RBM17 RAD51B PSMB6 SH3BP1 CDHR1 B3GNT5 CA10 UBB SERPINA6 ZNF93 ASGR2 FOCAD UBA7 UAP1 PSMB3 BACH2 FECH KLHDC9 ARHGEF5 IFT70A ELOB ADSS1 PSMD4 FAM110C GRHL2 ABL1 SLC7A11 APOL1 PHF10 ZNF415 SMKR1 MRPL51 ZNF600 CBR1 CEP20 TMEM98 MRPL14 STRBP ROGDI CPN2 KNG1 PLA2G12B RNASEL C12orf57 TMEM177 LTO1 BARX2 FAHD2B CCL15 MTARC2 FZD7 RAB36 RNF43 CBLC EIF4B WWC2 FBXO44 CTTNBP2 HDAC10 SNRPE FANCC PCDHGA6 LTA4H ACOT7 ABHD10 MAGOHB CFHR1 VEGFA EDF1 ANKS4B RHPN2 MBD6 EMG1 OSBPL10 ETV5 DOK1 RAB32 OSGIN1 HOXD1 CRB3 PPFIA1 ZNF726 KDM1A SMIM20 CLIC4 NPHP4 DCTN2 INTS6L CST5 YDJC CYP27B1 EMP3 WDR31 SMG6 MUC3A SMC2 EFNA4 PROSER2 EXOC1 MID1IP1 SPATC1L CLCA4 ERBB3 PXMP4 RBM19 C8B ZNF354A FIP1L1 MED22 PRAP1 FOXA1 KLF7 ZNF296 LPA CRIPTO SOX8 FSD1L THPO ZNF18 EEF1AKMT3 SHF CTSV MGLL SERPINA10 MEOX2 F13B TCEAL7 AEBP1 DSG4 KLHL9 WNT7B HDHD3 QNG1 ANO5 PSMD3 RBP4 CD300C PRPS2 ERN2 CSNK2B MLH1 ZNF682 PDZK1 TASOR2 GPR157 L3MBTL4 SERPIND1 A1CF DNAJA4 NR1H4 SNX14 FGA SLC25A20 CCDC77 TYR SERPINB6 INIP C4BPB PIR
